Paper: PMC7979790
Source: Rummagene, which extracts columns of genes from supplementary tables. Genes are given as human symbols even where the study used another organism, and not in the table's order.

Column: 41598_2021_Article_85120.nxml--Measured_biomarker; 41598_2021_Article_85120.nxml--Biomarkers_or_combinations_thereof
Caption: ROC results are given in Fig. 2. The AUC results are provided in Table **4**  Area Under the Curve measurements for all biomarkers and combinations thereofMMP-8MMP-9TIMP-1Ratio: MMP-8/TIMP-1Ratio: MMP-9/TIMP-1Sum: MMP-8 + MMP-9Ratio: (MMP-8 + MMP-9)/TIMP-1LBPMMP-2MMP-3OPGIL-1bIL-8HGF
Genes (8): HGF LBP MMP2 MMP3 MMP8 MMP9 TIMP1 TNFRSF11B
